Paper: PMC7113642
Source: Rummagene, which extracts columns of genes from supplementary tables. Genes are given as human symbols even where the study used another organism, and not in the table's order.

Column: main.nxml--Gene; main.nxml--Gene_target
Caption: GenBank, especially those derived from the ferret genome project (Di Palma et al., 2013) (**Table 2**)  Ferret genes amplified in this study and sequence similarly to other published ferret experimental and predicted sequences by BLASTn. Features of the BLASTn alignments are indicated. Note that the aligned sequences are divided into sequences submitted from laboratory-derived experimental data as well as sequences from the ferret genome which have been predicted and designated using the gene prediction toolIL1αIL1βIL2IL4IL6IL8IL10IL12p40IL17Granzyme AMCP1TNFαIFNαIFNβIFNγATF4HPRTGAPDHL32
Genes (11): HPRT1, RPL32, GAPDH, IL2, CCL2, IL17A, IL4, ATF4, IL6, CXCL8, IL10
